Paper: PMC12550956
Source: Rummagene, which extracts columns of genes from supplementary tables. Genes are given as human symbols even where the study used another organism, and not in the table's order.

Column: fmicb-16-1675497.nxml-Table_2-Gene_Name
Genes (14): DHDDS, PCYOX1, RCE1, FDFT1, MVK, GGPS1, FNTA, HMGCR, ZMPSTE24, NUS1, FDPS, SQLE, MVD, ICMT
